Paper: PMC10519976
Gene lists read by software from the paper's tables and supplementary files (Rummagene). Names were converted to human gene symbols, whatever the organism studied; row order is not kept.

Column: 41598_2023_42890_MOESM1_ESM.docx-1-Unnamed_1
Caption: hazard regressions were performed for expression levels of queried genes shown in Suppl. Table **1**  Supplementary Tables
Genes (41): BRCA2 CENPX CUL4A CUL5 DCLRE1C ERCC3 FAN1 FANCC FANCG FANCL GTF2H1 HLTF LIG3 MMS19 MRE11 MSH4 NBN NTHL1 PALB2 PARP1 PARP2 PARP4 PEDS1 POLE3 POLE4 POLH POLR2D POLR2H PPP4R2 PPP4R4 PRKDC RAD23B RECQL RFC4 RPA2 TELO2 UNG WDR48 XPC XRCC2 XRCC5
